Paper: PMC11696055
Source: Rummagene, which extracts columns of genes from supplementary tables. Genes are given as human symbols even where the study used another organism, and not in the table's order.

Column: 41467_2024_Article_55198.nxml-Table_1-Nearest_gene
Genes (18): CTSC, DCT, DSTYK, GNB2, HERC2, IFT122, IRF4, OCA2, PDE3A, PPP2R5A, SIK1, SLC45A2, SOX5, SOX6, TCF21, TPCN2, TSPAN10, TYR
